Paper: PMC8252967
Source: Rummagene, which extracts columns of genes from supplementary tables. Genes are given as human symbols even where the study used another organism, and not in the table's order.

Column: Table_1.xlsx-Table_S1-Table_S1_Differentially_expressed_ARGs_between_normal_samples_and_BC_samples_based_on_TCGA-BLCA
Caption: Figure 1F . The detailed information of each differentially expressed ARG was shown in **Table S1**  Click here for additional data file
Genes (70): BID EIF4EBP1 PDK4 PHYHIP NFE2L2 SLC37A4 TP53INP2 FOXO1 HSPB8 TP73 HCAR1 TNIK TP63 LRRK2 CPA3 NRG2 RAB23 ASB2 MAP1A PRKG1 MYOM1 CX3CL1 CCL2 ABL1 PRKAG2 SERPINA1 LIX1L LMCD1 DIRAS3 CLDN7 BOC BIRC5 FAM13B ITPR1 RIMS3 H3C10 CDKN2A CHAF1B CXCR4 CDKN1A PPARGC1A MYC SLC22A3 VAMP8 PRKAA2 FOS REEP2 MYLK H3C8 NAMPT FGF7 KCNK3 CHMP4C STOM BAG3 CD93 PPP1R15A GABARAPL1 RRAGD SIRT1 BCL2 PTK6 SRPX DLC1 TRIM17 ITGB4 MYH11 SNRPB EPM2A TFEB

Column: Table_1.xlsx-Table_S3-Table_S3_Overall_survival_and_disease-free_survival_analyses_of_37_ARGs_by_GEPIA
Caption: Figure 1F . The detailed information of each differentially expressed ARG was shown in **Table S1**  Click here for additional data file
Genes (37): PPARGC1A PTK6 CXCR4 EIF4EBP1 DIRAS3 REEP2 BCL2 CD93 ABL1 BOC LIX1L MYOM1 ITPR1 MYH11 FGF7 ASB2 PRKAA2 KCNK3 CPA3 VAMP8 LRRK2 SIRT1 RAB23 HSPB8 PRKG1 MAP1A FAM13B EPM2A SRPX RIMS3 CCL2 CHMP4C CLDN7 PHYHIP MYLK DLC1 LMCD1
